Paper: PMC9585212
Gene lists read by software from the paper's tables and supplementary files (Rummagene). Names were converted to human gene symbols, whatever the organism studied; row order is not kept.

Column: Table1.XLSX-Table_S9-Unnamed_2
Caption: Click here for additional data file
Genes (14): ADCY3, APOC1, CBLN4, COBLL1, DDC, FTO, MC4R, NEGR1, SEC16B, SLC22A3, STK33, TCF7L2, TMEM18, TNNI3K
